Paper: PMC6149678
Source: Rummagene, which extracts columns of genes from supplementary tables. Genes are given as human symbols even where the study used another organism, and not in the table's order.

Column: molecules-22-02196.nxml--Compounds; molecules-22-02196.nxml--Analytes
Caption: different areas of Tibet (Table S1). The results are shown in Table 4 and **Table 5**  The amounts of ten main macamides and two main macaenes in black and purple Maca hypocotyls of different areas of TibetBlack Maca12C1C2C3C4C5C6C7C9C10C11C12C13Total
Genes (9): C12orf57, C7, C4A, C9, C6, C3, SUPT20H, C5, C2
